Paper: PMC3398612
Source: Rummagene, which extracts columns of genes from supplementary tables. Genes are given as human symbols even where the study used another organism, and not in the table's order.

Column: v1.xml-Table_1-Gene
Genes (52): ACTA1 ACTN3 ALDOA ANXA6 ATP2A1 CASQ1 CKM CKMT2 DLG5 DYRK1A EEF1A2 ENO1 ENO3 FBP2 GAPDH GPR108 GSK3A GYS1 HIPK3 HRC HSPA8 LDHA MAPK1 MAPK12 MAPK14 MAPK3 MARF1 MDH1 MYH1 MYH2 MYH4 MYH7 MYL11 PDAP1 PDHA1 PGAM2 PGK1 PGM1 PHKG1 PKM PRP4K PTPN11 PXN PYGM RPS27L SLC25A4 SRL STAT5B TPM1 TPM2 TTN VPS13C
